Paper: PMC6825863
Source: Rummagene, which extracts columns of genes from supplementary tables. Genes are given as human symbols even where the study used another organism, and not in the table's order.

Column: MGG3-7-e976-s001.xlsx-Sheet1-Table_S1_Summary_of_16_candidate_variants_in_16_genes
Caption: public databases and computational prediction results from in silico tools are shown in Table **S1**  Click here for additional data file
Genes (16): TTI2, PLK4, MACF1, NHS, SPG11, SLC17A5, UNC80, TMEM70, COG1, DHCR24, ASXL2, DCHS1, NRXN1, AUTS2, UBE2A, EPG5
